Paper: PMC7850651
Source: Rummagene, which extracts columns of genes from supplementary tables. Genes are given as human symbols even where the study used another organism, and not in the table's order.

Column: medi-100-e24518.nxml--Unnamed_0
Caption: For the **3**  Correlation of peripheral blood blast cell count at diagnosis and immunophenotypes in B-cell precursor acute lymphoblastic leukemia and T-cell acute lymphoblastic leukemiaAntigenBCP ALLCD10PositiveNegativeCD13CD19CD20CD22CD33CD34CD45CD117HLA-DRcCD79aT-ALLCD2CD3CD5CD7cCD3
Genes (11): ANPEP CD19 CD2 CD22 CD33 CD34 CD5 CD7 KIT MME PTPRC
